Gene lists read by software from the paper's tables and supplementary files (Rummagene). Names were converted to human gene symbols, whatever the organism studied; row order is not kept.

Genes (5): IL4, GAPDH, SLPI, IL13, IL5
Column: NIHMS1643871-supplement-5.xlsx-Table_S4-Unnamed_1
Caption: 500 ng RNA input (Fisher 4368814). qPCR was then performed using primers described in **Table S4**

Paper: PMC7685510
